Paper: PMC11586733
Gene lists read by software from the paper's tables and supplementary files (Rummagene). Names were converted to human gene symbols, whatever the organism studied; row order is not kept.

Column: WJO-15-1075.nxml-Table_1-Name_of_the_animal_s_mRNA
Genes (8): IL10 TNFRSF11B MMP2 MMP13 IL6 TNFRSF11A TNFSF11 MMP8
